Paper: PMC10985086 (part 1 of 2)
Source: Rummagene, which extracts columns of genes from supplementary tables. Genes are given as human symbols even where the study used another organism, and not in the table's order.

Column: 41467_2024_46663_MOESM6_ESM.xlsx-DE_all_samples-gene
Genes (1392): ABHD14B, ABL1, ACAA1, ACAN, ACE2, ACOX1, ACP5, ACP6, ACTA2, ACTN4, ACVRL1, ACY1, ADA, ADA2, ADAM15, ADAM22, ADAM23, ADAM8, ADAMTS13, ADAMTS15, ADAMTS16, ADAMTS8, ADCYAP1R1, ADGRB3, ADGRE2, ADGRE5, ADGRG1, ADGRG2, ADH4, ADM, AFP, AGER, AGR2, AGR3, AGRN, AGRP, AGXT, AHCY, AHSP, AIF1, AIFM1, AK1, AKR1B1, AKR1C4, AKT1S1, AKT3, ALCAM, ALDH1A1, ALDH3A1, ALPP, AMBN, AMBP, AMFR, AMIGO2, AMN, AMY2A, AMY2B, ANG, ANGPT1, ANGPT2, ANGPTL1, ANGPTL2, ANGPTL3, ANGPTL4, ANGPTL7, ANKRD54, ANPEP, ANXA10, ANXA11, ANXA3, ANXA4, ANXA5, AOC1, AOC3, APBB1IP, APEX1, APLP1, APOH, APOM, APP, AREG, ARG1, ARHGAP1, ARHGAP25, ARHGEF12, ARID4B, ARNT, ARSA, ARSB, ART3, ARTN, ASAH2, ASGR1, ATF2, ATG4A, ATOX1, ATP5IF1, ATP5PO, ATP6V1D, ATP6V1F, ATXN10, AXIN1, AXL, AZU1, B4GALT1, B4GAT1, BACH1, BAG3, BAG6, BAIAP2, BAMBI, BANK1, BAX, BCAM, BCAN, BCL2L11, BCR, BID, BIN2, BIRC2, BLMH, BLVRB, BMP6, BOC, BPIFB1, BRK1, BSG, BST1, BST2, BTC, BTN2A1, BTN3A2, C19orf12, C1QA, C1QTNF1, C2, C2CD2L, C4BPB, CA11, CA12, CA13, CA14, CA3, CA4, CA5A, CA6, CA9, CALB1, CALB2, CALCA, CALCOCO1, CAMKK1, CANT1, CAPG, CARHSP1, CASP10, CASP2, CASP3, CASP8, CBLIF, CBLN4, CC2D1A, CCDC80, CCL11, CCL13, CCL14, CCL15, CCL16, CCL17, CCL18, CCL19, CCL2, CCL20, CCL21, CCL22, CCL23, CCL24, CCL25, CCL26, CCL27, CCL28, CCL3, CCL4, CCL5, CCL7, CCL8, CCN1, CCN2, CCN3, CCN4, CCN5, CCT5, CD109, CD14, CD160, CD163, CD164, CD177, CD1C, CD200, CD200R1, CD207, CD209, CD22, CD244, CD27, CD274, CD276, CD28, CD2AP, CD300C, CD300E, CD300LF, CD300LG, CD302, CD33, CD34, CD38, CD4, CD40, CD40LG, CD46, CD48, CD5, CD55, CD58, CD59, CD6, CD63, CD69, CD70, CD74, CD79B, CD83, CD84, CD8A, CD93, CD99, CD99L2, CDC27, CDC37, CDCP1, CDH1, CDH15, CDH17, CDH2, CDH3, CDH5, CDH6, CDHR1, CDHR2, CDHR5, CDKN1A, CDKN2D, CDNF, CDON, CDSN, CEACAM1, CEACAM3, CEACAM5, CEACAM8, CEBPB, CELA3A, CEP164, CEP20, CEP43, CEP85, CES1, CES2, CETN2, CFC1, CGREF1, CHAC2, CHEK2, CHGB, CHI3L1, CHL1, CHMP1A, CHRDL1, CHRDL2, CKAP4, CLEC10A, CLEC11A, CLEC14A, CLEC1A, CLEC1B, CLEC4A, CLEC4C, CLEC4D, CLEC4G, CLEC5A, CLEC6A, CLEC7A, CLIP2, CLMP, CLPP, CLPS, CLSPN, CLSTN1, CLSTN2, CLTA, CLUL1, CNDP1, CNPY2, CNPY4, CNST, CNTN1, CNTN2, CNTN3, CNTN4, CNTN5, CNTNAP2, COL18A1, COL1A1, COL4A1, COL6A3, COL9A1, COLEC12, COMP, COMT, COPE, CORO1A, COX5B, CPA1, CPA2, CPB1, CPE, CPM, CPPED1, CPVL, CPXM1, CR2, CRACR2A, CREG1, CRELD2, CRH, CRHBP, CRHR1, CRIM1, CRIP2, CRISP2, CRKL, CRLF1, CRNN, CRTAC1, CRTAM, CRX, CSF1, CSF2RA, CSF3, CST3, CST5, CST6, CST7, CSTB, CTF1, CTRB1, CTRC, CTSB, CTSC, CTSD, CTSF, CTSL, CTSO, CTSS, CTSV, CTSZ, CX3CL1, CXADR, CXCL1, CXCL10, CXCL11, CXCL12, CXCL13, CXCL14, CXCL16, CXCL17, CXCL3, CXCL5, CXCL6, CXCL8, CXCL9, DAB2, DAG1, DAPP1, DARS1, DBI, DBNL, DCBLD2, DCN, DCTN1, DCTN2, DCTN6, DCTPP1, DCXR, DDAH1, DDC, DDR1, DECR1, DFFA, DGKZ, DIABLO, DKK1, DKK3, DKK4, DLK1, DLL1, DNAJA2, DNAJB1, DNAJB8, DNER, DNMBP, DOK2, DPEP1, DPP10, DPP4, DPP6, DPP7, DPT, DPY30, DRAXIN, DRG2, DSC2, DSG2, DSG3, DSG4, DTX3, DUOX2, DUSP3, EBAG9, ECE1, EDA2R, EDAR, EDIL3, EFEMP1, EFNA1, EFNA4, EGF, EGFL7, EGFR, EGLN1, EIF4B, EIF4G1, EIF5A, ELOA, ENAH, ENG, ENO1, ENO2, ENPP2, ENPP5, ENPP7, ENTPD2, ENTPD5, ENTPD6, EPCAM, EPHA1, EPHA10, EPHA2, EPHB4, EPHB6, EPHX2, EPO, EPS8L2, ERBB2, ERBB3, ERBB4, ERBIN, EREG, ERP44, ESAM, ESM1, EZR, F11R, F2R, F3, F7, F9, FABP1, FABP2, FABP4, FABP5, FABP6, FABP9, FADD, FAM3B, FAM3C, FAP, FAS, FASLG, FCAR, FCER2, FCGR2A, FCGR2B, FCGR3B, FCN2, FCRL1, FCRL2, FCRL3, FCRL5, FCRL6, FCRLB, FEN1, FES, FETUB, FGF19, FGF2, FGF21, FGF23, FGF5, FGFBP1, FGFR2, FGR, FHIT, FIS1, FKBP1B, FKBP4, FKBP5, FKBP7, FLI1, FLRT2, FLT1, FLT3, FLT3LG, FLT4, FMNL1, FMR1, FOLR1, FOLR2, FOSB, FOXO1, FOXO3, FRZB, FST, FSTL3, FURIN, FUS, FUT8, FXN, FXYD5, GAL, GALNT10, GALNT2, GALNT3, GALNT7, GAS6, GBP2, GBP4, GCG, GCNT1, GDF15, GDF2, GDNF, GFAP, GFER, GFOD2, GFRA1, GFRA2, GFRA3, GGA1, GGH, GGT1, GGT5, GH1, GHRHR, GHRL, GKN1, GLB1, GLO1, GLRX, GLT8D2, GNE, GNLY, GOLM2, GOPC, GP1BA, GP2, GP6, GPA33, GPC1, GPC5, GPKOW, GPNMB, GPR37, GRAP2, GRK5, GRN, GRPEL1, GSTA1, GSTA3, GSTP1, GUCA2A, GUSB, GYS1, GZMA, GZMB, GZMH, HAGH, HAO1, HARS1, HAVCR1, HAVCR2, HBEGF, HBQ1, HDGF, HEBP1, HEXIM1, HGF, HGS, HK2, HLA-DRA, HLA-E, HMOX1, HMOX2, HNMT, HNRNPK, HPCAL1, HPGDS, HS3ST3B1, HS6ST1, HSD11B1, HSP90B1, HSPA1A, HSPB1, HSPB6, HSPG2, HTRA2, HYAL1, HYOU1, ICA1, ICAM1, ICAM2, ICAM3, ICAM4, ICAM5, ICOSLG, IDI2, IDS, IDUA, IFNG, IFNGR1, IFNGR2, IFNL1, IFNLR1, IGF1R, IGF2R, IGFBP1, IGFBP2, IGFBP3, IGFBP4, IGFBP6, IGFBP7, IGFBPL1, IGSF3, IGSF8, IKBKG, IKZF2, IL10, IL10RA, IL10RB, IL11, IL12B, IL12RB1, IL13RA1, IL15, IL15RA, IL16, IL17A, IL17C, IL17D, IL17F, IL17RA, IL17RB, IL18, IL18BP, IL18R1, IL19, IL1A, IL1B, IL1R1, IL1R2, IL1RAP, IL1RN, IL2, IL20, IL20RA, IL22RA1, IL24, IL2RA, IL2RB, IL32, IL33, IL33R, IL34, IL36R, IL3RA, IL4, IL4R, IL5RA, IL6, IL6R, IL6ST, IL7, IL7R, ILKAP, IMPA1, ING1, INHBC, INPP1, INPPL1, IPCEF1, IQGAP2, IRAG2, IRAK1, IRAK4, ISLR2, ISM1, ITGA11, ITGA5, ITGAM, ITGAV, ITGB1, ITGB1BP1, ITGB1BP2, ITGB2, ITGB5, ITGB6, ITGB7, ITIH3, ITM2A, IVD, JAM2, JCHAIN, JUN, KAZALD1, KCNIP4, KDR, KEL, KIFBP, KIR2DL3, KIR3DL1, KIRREL2, KIT, KITLG, KLB, KLK10, KLK11, KLK12, KLK13, KLK14, KLK4, KLK6, KLK8, KLRB1, KLRD1, KRT14, KRT18, KRT19, KRT5, KYAT1, KYNU, L1CAM, LACTB2, LAG3, LAIR1, LAIR2, LAMA4, LAMP2, LAMP3, LAP3, LAT, LAT2, LAYN, LBP, LBR, LCN2, LDLR, LEFTY2, LEP, LEPR, LGALS1, LGALS3, LGALS4, LGALS8, LGALS9, LGMN, LHB, LHPP, LIF, LIFR, LILRA2, LILRA5, LILRB1, LILRB2, LILRB4, LPCAT2, LPL, LPO, LRIG1, LRP1, LRP11, LRPAP1, LRRC25, LRRN1, LSM1, LSP1, LTA, LTBP2, LTBP3, LTBR, LTO1, LXN, LY6D, LY75, LY9, LY96, LYAR, LYN, LYPD1, LYPD3, LYPD8, MAD1L1, MAEA, MANF, MANSC1, MAP2K6, MAP3K5, MAP4K5, MAPK9, MAPT, MARCO, MASP1, MATN2, MATN3, MAVS, MAX, MB, MCAM, MCFD2, MDGA1, MDK, MED18, MEGF10, MEGF9, MEP1B, MEPE, MERTK, MESD, MET, METAP1, METAP1D, METAP2, MFAP3, MFAP5, MFGE8, MGLL, MGMT, MIA, MILR1, MITD1, MLN, MME, MMP1, MMP10, MMP12, MMP13, MMP3, MMP7, MMP8, MMP9, MNDA, MOG, MPHOSPH8, MPI, MPIG6B, MPO, MRPL46, MSLN, MSMB, MSR1, MSRA, MSTN, MTPN, MUC13, MUC16, MVK, MYO9B, MYOC, MZB1, MZT1, NAAA, NADK, NAMPT, NBL1, NBN, NCAM1, NCAM2, NCAN, NCK2, NCLN, NCR1, NCS1, NDRG1, NDUFS6, NECTIN2, NECTIN4, NEFL, NELL1, NELL2, NFASC, NFATC1, NFATC3, NFKBIE, NGF, NID1, NID2, NINJ1, NME3, NMNAT1, NOMO1, NOS1, NOS3, NOTCH1, NOTCH3, NPDC1, NPM1, NPPB, NPPC, NPTN, NPTX1, NPTXR, NPY, NRCAM, NRP1, NRP2, NRTN, NSFL1C, NT5C3A, NT5E, NTF3, NTF4, NTRK2, NTRK3, NUB1, NUCB2, NUDC, NUDT2, NUDT5, NXPH1, OBP2B, ODAM, OGFR, OGN, OLR1, OMD, OMG, OPTC, OSCAR, OSM, OSMR, OXT, P4HB, PADI2, PADI4, PAG1, PAK4, PAM, PAMR1, PAPPA, PARP1, PBLD, PCDH1, PCDH17, PCOLCE, PCSK9, PDCD1, PDCD1LG2, PDCD5, PDCD6, PDGFA, PDGFB, PDGFC, PDGFRA, PDGFRB, PDLIM7, PDP1, PEAR1, PEBP1, PECAM1, PFDN2, PFKFB2, PGF, PGLYRP1, PHOSPHO1, PI3, PIGR, PIK3AP1, PIK3IP1, PILRA, PILRB, PLA2G10, PLA2G15, PLA2G1B, PLA2G2A, PLA2G4A, PLA2G7, PLAT, PLAU, PLAUR, PLIN1, PLIN3, PLTP, PLXDC1, PLXNA4, PLXNB2, PLXNB3, PMVK, PNPT1, PODXL, PODXL2, POLR2F, PON2, PON3, PPCDC, PPIB, PPM1A, PPME1, PPP1R12A, PPP1R2, PPP1R9B, PPP3R1, PPY, PQBP1, PRCP, PRDX1, PRDX3, PRDX5, PRDX6, PREB, PRELP, PRKAB1, PRKAR1A, PRKCQ, PRKRA, PRL, PROC, PROK1, PRSS2, PRSS27, PRSS8, PRTFDC1, PRTG, PRTN3, PSG1, PSIP1, PSMA1, PSME1, PSME2, PSMG3, PSPN, PSRC1, PTEN, PTGDS, PTH1R, PTK7, PTN, PTPN1, PTPN6, PTPRF, PTPRM, PTPRN2, PTPRS, PTS, PTX3, PVALB, PVR, PXN, QDPR, QPCT, RAB37, RAB6A, RABEPK, RABGAP1L, RAD23B, RARRES1, RARRES2, RASA1, RASSF2, RBKS, RBP2, RBP5, RCOR1, REG1A, REG1B, REG3A, REG4, RELT, REN, RET, RETN, RGMA, RGMB, RGS8, RHOC, RIGI, RNASE3, RNASET2, RNF41, ROBO1, ROBO2, ROR1, RP2, RRM2, RRM2B, RSPO1, RSPO3, RTBDN, RTN4R, RUVBL1, RWDD1, S100A11, S100A12, S100A16, S100A4, S100P, SAMD9L, SCAMP3, SCARA5, SCARB1, SCARB2, SCARF1, SCARF2, SCG2, SCG3, SCGB1A1, SCGB3A2, SCGN, SCLY, SCP2, SCRN1, SDC1, SDC4, SELE, SELP, SELPLG, SEMA3F, SEMA4C, SEMA4D, SEMA7A, SEPTIN9, SERPINA11, SERPINA9, SERPINB1, SERPINB5, SERPINB6, SERPINB8, SERPINB9, SERPINE1, SESTD1, SETMAR, SEZ6L, SEZ6L2, SF3B4, SFRP1, SFTPA1, SFTPA2, SFTPD, SH2B3, SH2D1A, SHMT1, SIAE, SIGLEC1, SIGLEC10, SIGLEC15, SIGLEC6, SIGLEC7, SIGLEC9, SIRPB1, SIRT2, SIRT5, SIT1, SKAP1, SKAP2, SLAMF1, SLAMF6, SLAMF7, SLAMF8, SLC16A1, SLC27A4, SLC39A14, SLC39A5, SLIT2, SLITRK2, SLITRK6, SMAD1, SMAD5, SMOC1, SMOC2, SMPD1, SMPDL3A, SNAP23, SNAP29, SNCG, SNX9, SOD1, SOD2, SORCS2, SORD, SORT1, SOST, SPARC, SPARCL1, SPINK1, SPINK4, SPINK5, SPINK6, SPINT1, SPINT2, SPOCK1, SPON1, SPON2, SPP1, SPRY2, SRC, SRP14, SRPK2, SSB, SSC5D, ST3GAL1, ST6GAL1, STAMBP, STAT5B, STC1, STC2, STIP1, STK11, STK24, STK4, STX16, STX4, STX6, STX8, STXBP3, SUGT1, SULT1A1, SUMF2, SUSD1, SUSD2, TACC3, TACSTD2, TAFA5, TANK, TARBP2, TBC1D17, TBC1D23, TBC1D5, TBCB, TBCC, TBL1X, TCL1A, TCL1B, TCN2, TDRKH, TEK, TFF1, TFF2, TFF3, TFPI, TFPI2, TFRC, TGFA, TGFB1, TGFBI, TGFBR2, TGFBR3, TGM2, THBD, THBS2, THBS4, THOP1, THPO, THY1, TIA1, TIE1, TIGAR, TIMD4, TIMP1, TIMP3, TIMP4, TINAGL1, TJAP1, TLR3, TMPRSS15, TMPRSS5, TMSB10, TNC, TNF, TNFAIP8, TNFRSF10A, TNFRSF10B, TNFRSF10C, TNFRSF11A, TNFRSF11B, TNFRSF12A, TNFRSF13B, TNFRSF13C, TNFRSF14, TNFRSF19, TNFRSF1A, TNFRSF1B, TNFRSF21, TNFRSF4, TNFRSF6B, TNFRSF8, TNFRSF9, TNFSF10, TNFSF11, TNFSF12, TNFSF13, TNFSF13B, TNFSF14, TNNI3, TNR, TNXB, TP53, TP53INP1, TPMT, TPP1, TPPP3, TPSAB1, TPT1, TRAF2, TREM2, TREML2, TRIAP1, TRIM21, TRIM5, TSLP, TSPAN1, TST, TXLNA, TXNDC15, TXNDC5, TXNRD1, TYMP, TYRO3, ULBP2, UMOD, USO1, USP8, UXS1, VAMP5, VASH1, VASN, VAT1, VCAM1, VCAN, VEGFA, VEGFC, VEGFD, VIM, VMO1, VNN2, VPS37A, VPS53, VSIG4, VSIR, VSTM1, VSTM2L, VTA1, VTCN1, VWA1, VWC2, VWF, WAS, WASF1, WASF3, WFDC12, WFDC2, WFIKKN1, WFIKKN2, WIF1, WNT9A, WWP2, XCL1, XG, XPNPEP2, XRCC4, YES1, YTHDF3, ZBTB16, ZBTB17

Column: 41467_2024_46663_MOESM6_ESM.xlsx-DE_cases_only-gene
Genes (1393): ABHD14B, ABL1, ACAA1, ACAN, ACE2, ACOX1, ACP5, ACP6, ACTA2, ACTN4, ACVRL1, ACY1, ADA, ADA2, ADAM15, ADAM22, ADAM23, ADAM8, ADAMTS13, ADAMTS15, ADAMTS16, ADAMTS8, ADCYAP1R1, ADGRB3, ADGRE2, ADGRE5, ADGRG1, ADGRG2, ADH4, ADM, AFP, AGER, AGR2, AGR3, AGRN, AGRP, AGXT, AHCY, AHSP, AIF1, AIFM1, AK1, AKR1B1, AKR1C4, AKT1S1, AKT3, ALCAM, ALDH1A1, ALDH3A1, ALPP, AMBN, AMBP, AMFR, AMIGO2, AMN, AMY2A, AMY2B, ANG, ANGPT1, ANGPT2, ANGPTL1, ANGPTL2, ANGPTL3, ANGPTL4, ANGPTL7, ANKRD54, ANPEP, ANXA10, ANXA11, ANXA3, ANXA4, ANXA5, AOC1, AOC3, APBB1IP, APEX1, APLP1, APOH, APOM, APP, AREG, ARG1, ARHGAP1, ARHGAP25, ARHGEF12, ARID4B, ARNT, ARSA, ARSB, ART3, ARTN, ASAH2, ASGR1, ATF2, ATG4A, ATOX1, ATP5IF1, ATP5PO, ATP6V1D, ATP6V1F, ATXN10, AXIN1, AXL, AZU1, B4GALT1, B4GAT1, BACH1, BAG3, BAG6, BAIAP2, BAMBI, BANK1, BAX, BCAM, BCAN, BCL2L11, BCR, BID, BIN2, BIRC2, BLMH, BLVRB, BMP6, BOC, BPIFB1, BRK1, BSG, BST1, BST2, BTC, BTN2A1, BTN3A2, C19orf12, C1QA, C1QTNF1, C2, C2CD2L, C4BPB, CA11, CA12, CA13, CA14, CA3, CA4, CA5A, CA6, CA9, CALB1, CALB2, CALCA, CALCOCO1, CAMKK1, CANT1, CAPG, CARHSP1, CASP10, CASP2, CASP3, CASP8, CBLIF, CBLN4, CC2D1A, CCDC80, CCL11, CCL13, CCL14, CCL15, CCL16, CCL17, CCL18, CCL19, CCL2, CCL20, CCL21, CCL22, CCL23, CCL24, CCL25, CCL26, CCL27, CCL28, CCL3, CCL4, CCL5, CCL7, CCL8, CCN1, CCN2, CCN3, CCN4, CCN5, CCT5, CD109, CD14, CD160, CD163, CD164, CD177, CD1C, CD200, CD200R1, CD207, CD209, CD22, CD244, CD27, CD274, CD276, CD28, CD2AP, CD300C, CD300E, CD300LF, CD300LG, CD302, CD33, CD34, CD38, CD4, CD40, CD40LG, CD46, CD48, CD5, CD55, CD58, CD59, CD6, CD63, CD69, CD70, CD74, CD79B, CD83, CD84, CD8A, CD93, CD99, CD99L2, CDC27, CDC37, CDCP1, CDH1, CDH15, CDH17, CDH2, CDH3, CDH5, CDH6, CDHR1, CDHR2, CDHR5, CDKN1A, CDKN2D, CDNF, CDON, CDSN, CEACAM1, CEACAM3, CEACAM5, CEACAM8, CEBPB, CELA3A, CEP164, CEP20, CEP43, CEP85, CES1, CES2, CETN2, CFC1, CGREF1, CHAC2, CHEK2, CHGB, CHI3L1, CHL1, CHMP1A, CHRDL1, CHRDL2, CKAP4, CLEC10A, CLEC11A, CLEC14A, CLEC1A, CLEC1B, CLEC4A, CLEC4C, CLEC4D, CLEC4G, CLEC5A, CLEC6A, CLEC7A, CLIP2, CLMP, CLPP, CLPS, CLSPN, CLSTN1, CLSTN2, CLTA, CLUL1, CNDP1, CNPY2, CNPY4, CNST, CNTN1, CNTN2, CNTN3, CNTN4, CNTN5, CNTNAP2, COL18A1, COL1A1, COL4A1, COL6A3, COL9A1, COLEC12, COMP, COMT, COPE, CORO1A, COX5B, CPA1, CPA2, CPB1, CPE, CPM, CPPED1, CPVL, CPXM1, CR2, CRACR2A, CREG1, CRELD2, CRH, CRHBP, CRHR1, CRIM1, CRIP2, CRISP2, CRKL, CRLF1, CRNN, CRTAC1, CRTAM, CRX, CSF1, CSF2RA, CSF3, CST3, CST5, CST6, CST7, CSTB, CTF1, CTRB1, CTRC, CTSB, CTSC, CTSD, CTSF, CTSL, CTSO, CTSS, CTSV, CTSZ, CX3CL1, CXADR, CXCL1, CXCL10, CXCL11, CXCL12, CXCL13, CXCL14, CXCL16, CXCL17, CXCL3, CXCL5, CXCL6, CXCL8, CXCL9, DAB2, DAG1, DAPP1, DARS1, DBI, DBNL, DCBLD2, DCN, DCTN1, DCTN2, DCTN6, DCTPP1, DCXR, DDAH1, DDC, DDR1, DECR1, DFFA, DGKZ, DIABLO, DKK1, DKK3, DKK4, DLK1, DLL1, DNAJA2, DNAJB1, DNAJB8, DNER, DNMBP, DOK2, DPEP1, DPP10, DPP4, DPP6, DPP7, DPT, DPY30, DRAXIN, DRG2, DSC2, DSG2, DSG3, DSG4, DTX3, DUOX2, DUSP3, EBAG9, ECE1, EDA2R, EDAR, EDIL3, EFEMP1, EFNA1, EFNA4, EGF, EGFL7, EGFR, EGLN1, EIF4B, EIF4G1, EIF5A, ELOA, ENAH, ENG, ENO1, ENO2, ENPP2, ENPP5, ENPP7, ENTPD2, ENTPD5, ENTPD6, EPCAM, EPHA1, EPHA10, EPHA2, EPHB4, EPHB6, EPHX2, EPO, EPS8L2, ERBB2, ERBB3, ERBB4, ERBIN, EREG, ERP44, ESAM, ESM1, EZR, F11R, F2R, F3, F7, F9, FABP1, FABP2, FABP4, FABP5, FABP6, FABP9, FADD, FAM3B, FAM3C, FAP, FAS, FASLG, FCAR, FCER2, FCGR2A, FCGR2B, FCGR3B, FCN2, FCRL1, FCRL2, FCRL3, FCRL5, FCRL6, FCRLB, FEN1, FES, FETUB, FGF19, FGF2, FGF21, FGF23, FGF5, FGFBP1, FGFR2, FGR, FHIT, FIS1, FKBP1B, FKBP4, FKBP5, FKBP7, FLI1, FLRT2, FLT1, FLT3, FLT3LG, FLT4, FMNL1, FMR1, FOLR1, FOLR2, FOSB, FOXO1, FOXO3, FRZB, FST, FSTL3, FURIN, FUS, FUT8, FXN, FXYD5, GAL, GALNT10, GALNT2, GALNT3, GALNT7, GAS6, GBP2, GBP4, GCG, GCNT1, GDF15, GDF2, GDNF, GFAP, GFER, GFOD2, GFRA1, GFRA2, GFRA3, GGA1, GGH, GGT1, GGT5, GH1, GHRHR, GHRL, GKN1, GLB1, GLO1, GLRX, GLT8D2, GNE, GNLY, GOLM2, GOPC, GP1BA, GP2, GP6, GPA33, GPC1, GPC5, GPKOW, GPNMB, GPR37, GRAP2, GRK5, GRN, GRPEL1, GSTA1, GSTA3, GSTP1, GUCA2A, GUSB, GYS1, GZMA, GZMB, GZMH, HAGH, HAO1, HARS1, HAVCR1, HAVCR2, HBEGF, HBQ1, HDGF, HEBP1, HEXIM1, HGF, HGS, HK2, HLA-DRA, HLA-E, HMOX1, HMOX2, HNMT, HNRNPK, HPCAL1, HPGDS, HS3ST3B1, HS6ST1, HSD11B1, HSP90B1, HSPA1A, HSPB1, HSPB6, HSPG2, HTRA2, HYAL1, HYOU1, ICA1, ICAM1, ICAM2, ICAM3, ICAM4, ICAM5, ICOSLG, IDI2, IDS, IDUA, IFNG, IFNGR1, IFNGR2, IFNL1, IFNLR1, IGF1R, IGF2R, IGFBP1, IGFBP2, IGFBP3, IGFBP4, IGFBP6, IGFBP7, IGFBPL1, IGSF3, IGSF8, IKBKG, IKZF2, IL10, IL10RA, IL10RB, IL11, IL12B, IL12RB1, IL13RA1, IL15, IL15RA, IL16, IL17A, IL17C, IL17D, IL17F, IL17RA, IL17RB, IL18, IL18BP, IL18R1, IL19, IL1A, IL1B, IL1R1, IL1R2, IL1RAP, IL1RN, IL2, IL20, IL20RA, IL22RA1, IL24, IL2RA, IL2RB, IL32, IL33, IL33R, IL34, IL36R, IL3RA, IL4, IL4R, IL5RA, IL6, IL6R, IL6ST, IL7, IL7R, ILKAP, IMPA1, ING1, INHBC, INPP1, INPPL1, IPCEF1, IQGAP2, IRAG2, IRAK1, IRAK4, ISLR2, ISM1, ITGA11, ITGA5, ITGAM, ITGAV, ITGB1, ITGB1BP1, ITGB1BP2, ITGB2, ITGB5, ITGB6, ITGB7, ITIH3, ITM2A, IVD, JAM2, JCHAIN, JUN, KAZALD1, KCNIP4, KDR, KEL, KIFBP, KIR2DL3, KIR3DL1, KIRREL2, KIT, KITLG, KLB, KLK10, KLK11, KLK12, KLK13, KLK14, KLK4, KLK6, KLK8, KLRB1, KLRD1, KRT14, KRT18, KRT19, KRT5, KYAT1, KYNU, L1CAM, LACTB2, LAG3, LAIR1, LAIR2, LAMA4, LAMP2, LAMP3, LAP3, LAT, LAT2, LAYN, LBP, LBR, LCN2, LDLR, LEFTY2, LEP, LEPR, LGALS1, LGALS3, LGALS4, LGALS8, LGALS9, LGMN, LHB, LHPP, LIF, LIFR, LILRA2, LILRA5, LILRB1, LILRB2, LILRB4, LPCAT2, LPL, LPO, LRIG1, LRP1, LRP11, LRPAP1, LRRC25, LRRN1, LSM1, LSP1, LTA, LTBP2, LTBP3, LTBR, LTO1, LXN, LY6D, LY75, LY9, LY96, LYAR, LYN, LYPD1, LYPD3, LYPD8, MAD1L1, MAEA, MANF, MANSC1, MAP2K6, MAP3K5, MAP4K5, MAPK9, MAPT, MARCO, MASP1, MATN2, MATN3, MAVS, MAX, MB, MCAM, MCFD2, MDGA1, MDK, MED18, MEGF10, MEGF9, MEP1B, MEPE, MERTK, MESD, MET, METAP1, METAP1D, METAP2, MFAP3, MFAP5, MFGE8, MGLL, MGMT, MIA, MILR1, MITD1, MLN, MME, MMP1, MMP10, MMP12, MMP13, MMP3, MMP7, MMP8, MMP9, MNDA, MOG, MPHOSPH8, MPI, MPIG6B, MPO, MRPL46, MSLN, MSMB, MSR1, MSRA, MSTN, MTPN, MUC13, MUC16, MVK, MYO9B, MYOC, MZB1, MZT1, NAAA, NADK, NAMPT, NBL1, NBN, NCAM1, NCAM2, NCAN, NCK2, NCLN, NCR1, NCS1, NDRG1, NDUFS6, NECTIN2, NECTIN4, NEFL, NELL1, NELL2, NFASC, NFATC1, NFATC3, NFKBIE, NGF, NID1, NID2, NINJ1, NME3, NMNAT1, NOMO1, NOS1, NOS3, NOTCH1, NOTCH3, NPDC1, NPM1, NPPB, NPPC, NPTN, NPTX1, NPTXR, NPY, NRCAM, NRP1, NRP2, NRTN, NSFL1C, NT5C3A, NT5E, NTF3, NTF4, NTRK2, NTRK3, NUB1, NUCB2, NUDC, NUDT2, NUDT5, NXPH1, OBP2B, ODAM, OGFR, OGN, OLR1, OMD, OMG, OPTC, OSCAR, OSM, OSMR, OXT, P4HB, PADI2, PADI4, PAG1, PAK4, PAM, PAMR1, PAPPA, PARP1, PBLD, PCDH1, PCDH17, PCOLCE, PCSK9, PDCD1, PDCD1LG2, PDCD5, PDCD6, PDGFA, PDGFB, PDGFC, PDGFRA, PDGFRB, PDLIM7, PDP1, PEAR1, PEBP1, PECAM1, PFDN2, PFKFB2, PGF, PGLYRP1, PHOSPHO1, PI3, PIGR, PIK3AP1, PIK3IP1, PILRA, PILRB, PLA2G10, PLA2G15, PLA2G1B, PLA2G2A, PLA2G4A, PLA2G7, PLAT, PLAU, PLAUR, PLIN1, PLIN3, PLTP, PLXDC1, PLXNA4, PLXNB2, PLXNB3, PMVK, PNPT1, PODXL, PODXL2, POLR2F, PON2, PON3, PPCDC, PPIB, PPM1A, PPME1, PPP1R12A, PPP1R2, PPP1R9B, PPP3R1, PPY, PQBP1, PRCP, PRDX1, PRDX3, PRDX5, PRDX6, PREB, PRELP, PRKAB1, PRKAR1A, PRKCQ, PRKRA, PRL, PROC, PROK1, PRSS2, PRSS27, PRSS8, PRTFDC1, PRTG, PRTN3, PSG1, PSIP1, PSMA1, PSME1, PSME2, PSMG3, PSPN, PSRC1, PTEN, PTGDS, PTH1R, PTK7, PTN, PTPN1, PTPN6, PTPRF, PTPRM, PTPRN2, PTPRS, PTS, PTX3, PVALB, PVR, PXN, QDPR, QPCT, RAB37, RAB6A, RABEPK, RABGAP1L, RAD23B, RARRES1, RARRES2, RASA1, RASSF2, RBKS, RBP2, RBP5, RCOR1, REG1A, REG1B, REG3A, REG4, RELT, REN, RET, RETN, RGMA, RGMB, RGS8, RHOC, RIGI, RNASE3, RNASET2, RNF41, ROBO1, ROBO2, ROR1, RP2, RRM2, RRM2B, RSPO1, RSPO3, RTBDN, RTN4R, RUVBL1, RWDD1, S100A11, S100A12, S100A16, S100A4, S100P, SAMD9L, SCAMP3, SCARA5, SCARB1, SCARB2, SCARF1, SCARF2, SCG2, SCG3, SCGB1A1, SCGB3A2, SCGN, SCLY, SCP2, SCRN1, SDC1, SDC4, SELE, SELP, SELPLG, SEMA3F, SEMA4C, SEMA4D, SEMA7A, SEPTIN9, SERPINA11, SERPINA9, SERPINB1, SERPINB5, SERPINB6, SERPINB8, SERPINB9, SERPINE1, SESTD1, SETMAR, SEZ6L, SEZ6L2, SF3B4, SFRP1, SFTPA1, SFTPA2, SFTPD, SH2B3, SH2D1A, SHMT1, SIAE, SIGLEC1, SIGLEC10, SIGLEC15, SIGLEC6, SIGLEC7, SIGLEC9, SIRPB1, SIRT2, SIRT5, SIT1, SKAP1, SKAP2, SLAMF1, SLAMF6, SLAMF7, SLAMF8, SLC16A1, SLC27A4, SLC39A14, SLC39A5, SLIT2, SLITRK2, SLITRK6, SMAD1, SMAD5, SMOC1, SMOC2, SMPD1, SMPDL3A, SNAP23, SNAP29, SNCG, SNX9, SOD1, SOD2, SORCS2, SORD, SORT1, SOST, SPARC, SPARCL1, SPINK1, SPINK4, SPINK5, SPINK6, SPINT1, SPINT2, SPOCK1, SPON1, SPON2, SPP1, SPRY2, SRC, SRP14, SRPK2, SSB, SSC5D, ST3GAL1, ST6GAL1, STAMBP, STAT5B, STC1, STC2, STIP1, STK11, STK24, STK4, STX16, STX4, STX6, STX8, STXBP3, SUGT1, SULT1A1, SULT2A1, SUMF2, SUSD1, SUSD2, TACC3, TACSTD2, TAFA5, TANK, TARBP2, TBC1D17, TBC1D23, TBC1D5, TBCB, TBCC, TBL1X, TCL1A, TCL1B, TCN2, TDRKH, TEK, TFF1, TFF2, TFF3, TFPI, TFPI2, TFRC, TGFA, TGFB1, TGFBI, TGFBR2, TGFBR3, TGM2, THBD, THBS2, THBS4, THOP1, THPO, THY1, TIA1, TIE1, TIGAR, TIMD4, TIMP1, TIMP3, TIMP4, TINAGL1, TJAP1, TLR3, TMPRSS15, TMPRSS5, TMSB10, TNC, TNF, TNFAIP8, TNFRSF10A, TNFRSF10B, TNFRSF10C, TNFRSF11A, TNFRSF11B, TNFRSF12A, TNFRSF13B, TNFRSF13C, TNFRSF14, TNFRSF19, TNFRSF1A, TNFRSF1B, TNFRSF21, TNFRSF4, TNFRSF6B, TNFRSF8, TNFRSF9, TNFSF10, TNFSF11, TNFSF12, TNFSF13, TNFSF13B, TNFSF14, TNNI3, TNR, TNXB, TP53, TP53INP1, TPMT, TPP1, TPPP3, TPSAB1, TPT1, TRAF2, TREM2, TREML2, TRIAP1, TRIM21, TRIM5, TSLP, TSPAN1, TST, TXLNA, TXNDC15, TXNDC5, TXNRD1, TYMP, TYRO3, ULBP2, UMOD, USO1, USP8, UXS1, VAMP5, VASH1, VASN, VAT1, VCAM1, VCAN, VEGFA, VEGFC, VEGFD, VIM, VMO1, VNN2, VPS37A, VPS53, VSIG4, VSIR, VSTM1, VSTM2L, VTA1, VTCN1, VWA1, VWC2, VWF, WAS, WASF1, WASF3, WFDC12, WFDC2, WFIKKN1, WFIKKN2, WIF1, WNT9A, WWP2, XCL1, XG, XPNPEP2, XRCC4, YES1, YTHDF3, ZBTB16, ZBTB17
